Source: Rummagene, which extracts columns of genes from supplementary tables. Genes are given as human symbols even where the study used another organism, and not in the table's order.

Genes (170): GOT1, NKAIN3, TRHDE, ZBTB38, COX20, SFT2D1, MRGPRX1, RARRES2, ECE1, MAP3K9, TJP1, SRD5A3, PGM5, IL1RAPL1, HOXD3, DGAT2, SNRK, FOXO6, CYLD, IRX4, COPB2, TMEM252, MYH11, C1orf21, GOSR2, KCNMA1, PXYLP1, OAZ2, TP53, CABP7, VSTM2B, COQ10A, MRPS30, BABAM2, BOLA3, TM9SF2, GRM6, TTC23, EIF1B, CRIM1, PAX9, PSMD14, GNB1, TOX, THRB, WDFY3, POPDC3, EIF4E, VPS9D1, PDE9A, SIAH2, NECAB1, ZNF263, MAPK8IP3, GABPB1, ZNF248, OGG1, MEIS2, ANKRD34C, DES, ST3GAL6, EPB41L5, PTPN21, ITSN2, TPM1, CHRNA5, HAND2, ABL1, IL6ST, ZFHX3, CACNB2, LETM2, CADM3, ARHGAP11B, COLEC12, EPM2A, ZNF346, GLDC, YLPM1, TCP11L1, WWC2, FRMD4A, HS2ST1, HOXC11, MOB2, ADAMTS9, RNF112, GRID1, MTO1, RPH3AL, FGF13, FBXO30, MCM3AP, NR6A1, SLC46A1, KMT2E, DENND2B, GPT, EFCAB13, DHFR, POLK, SIDT2, RAB11FIP2, TMEM161B, RNF138, PMM2, PCNA, MYH9, C10orf95, MNX1, CAMK1, AFF3, MYRIP, DDN, PRKG1, TAGLN, SCIMP, WRAP53, CNN3, TENT5A, HLA-F, RAP1A, PPIC, BACE1, CLK4, VSTM2A, RHBDF2, NUP107, VPS13B, ITGA1, SHPRH, NSD3, SYT10, TRAF3IP2, UPB1, KCNK10, AP1AR, LY6E, DNAJC27, CRHR1, EIF3J, CHL1, SOCS2, DENND6A, FOXN3, EIF4ENIF1, EDIL3, BID, ARHGEF38, CABLES1, SNAP47, PPP1R16A, AKT3, SPECC1, ATP2B4, GSTM1, PLCH2, DHX29, WDR81, PREP, ABHD3, MSRB3, SLC25A53, POMT1, SYT2, PDE4DIP, TEAD1, MTRF1L, AARD, PEF1
Column: 10142_2018_641_MOESM3_ESM.xlsx-Sheet1-Unnamed_20
Caption: and mRNA expressions between human CRC tissues and adjacent normal tissues (Table S1, Table **S2**)  (XLSX 537 kb)

Genes (1467): GABRA2, FOXF1, SERPINI2, ARHGAP10, ZNF554, TRAIP, CDH3, CACNB2, MRPS6, BCO2, GRK4, TSTD3P, WBP4, HMGA1, ZNF347, PDE1A, SSPN, KCNB1, GLIS2, SPACA9, ECRG4, DDX60, SCN7A, MXI1, F8, AMER2, BPIFB4, GNA13, KLHL20, FGFR1, TMEM51, CALB2, FANCD2, AGTR1, CRYZL1, SPACA5B, SPATA6L, FGL2, FABP4, PI15, ITGB1BP2, NLGN4X, DOCK5, CACNA1B, PTH1R, DNAJC19, HDLBP, GPM6A, KCTD1, CD34, ARL8A, RBPMS, CCDC107, DRG2, ACACB, INCENP, HEY2, CLDN22, FXYD6-FXYD2, RERGL, FOXP2, FH, RFTN2, TPPP, MYH11, APLN, ZNF2, KDELR1, KIAA0408, FUT8, TMEM258, MACROD2, TMEM72, CNTROB, MAB21L2, MPPED2, SLC6A6, FNDC3A, CLASP2, MORF4L1, RUNDC3B, ERO1B, PPP1R12B, GTSF1, RAB12, MCOLN3, SLC2A11, GABARAPL1, UFSP2, DYNLT5, PLA2G2C, WDR35, SMTN, ARL17B, CMTM5, PYGM, ASPN, DHX58, TACC1, C1QTNF9, ARHGAP11B, PXT1, PRIMPOL, ATG14, HOXD8, GSK3A, CBX7, LRFN5, SUGCT, RAPSN, CHURC1, SOCS5, JPT1, KIF20A, TENM2, SGCA, ARHGAP45, SEPTIN8, PLSCR5, RAB27A, ZNF473, ACTG2, TAF15, LPP, RASGRP1, PRC1, ANKRD12, SENP7, KIDINS220, POPDC2, CRABP1, BORA, WLS, FAM13C, SMYD4, RALB, RIN1, ETV6, NUDT2, CHCHD7, SORCS1, SLC4A11, LEF1, HEXIM1, FAM107A, CCDC89, EPHA1, STUM, ZNF665, ZNF350, PGM3, DHX38, CHAF1B, FTHL17, TCEAL1, VIPR2, DMGDH, RNF7, DORIP1, SPMIP6, SLC25A1, SEPTIN10, PAIP2, CCL23, DDX39A, GLTP, RANBP3L, ESCO2, STK32A, JAG2, TEAD1, DBF4, SCN11A, LIPG, MIER1, RHOQ, NDC80, DOCK9, DSCAM, MORN1, HDAC4, PDE5A, OSTM1, GKAP1, DCAF6, EDIL3, MCM5, IL23A, DUSP16, CDKL2, H2AC12, USP44, LYPD6, SRPRB, SERPINA1, PJA2, BCAP29, AP3B2, SPAG7, SHROOM1, MCM7, SMIM8, GOLGA8O, SORBS1, ZNF280D, DPT, ZNF470, ZFPM2, HTR2B, ZNF483, H3C7, ELAVL4, TRIM9, ACOX2, TMEM74B, YPEL2, HACD1, ATXN3, STX12, PLAC9, ARL6IP5, ANKRD35, GPM6B, MAGI2, FEZ1, ADAM30, ADPRM, MICOS10, SP8, TDP1, CLDN2, JAZF1, PRX, TOX, FBXO30, PLAAT5, CSTF2T, INSYN1, NGB, PURG, AOX1, PACC1, CAV1, CHPF, GIN1, NACAD, DCHS2, GNL3, ZNF461, CPAMD8, OSBPL1A, KPNA2, PDE3A, PPP1R14B, MID1, ABHD6, RNF146, DNAJC18, FRAS1, CENPF, MARK4, INPP5A, BLZF1, VN1R1, SYCP3, GPR155, DLG5, XRCC2, OR2V2, TMEM183A, PIGV, TRIM45, NAP1L3, FBXO16, DTNA, SERF1A, JAM2, P3H2, GOLGA6L10, ALPG, TPM2, FBXO44, ZNF695, ZC3H6, APOC2, KIFC1, THAP1, ST7, MYLK, SLC25A21, NTRK3, CLGN, HSF1, SBDS, FCGR3B, FBN3, NEFL, HLF, OTOG, KRT80, H3C12, NLGN1, CHST9, AURKB, ZFHX3, SH3BGR, ADGRL2, H3-5, SLC39A13, MICU3, CDPF1, BTF3L4, KCTD9, NCAPH, FBXO15, GGTLC2, TUBGCP5, PEAR1, CNTLN, SLC29A3, ABCA9, HERC1, HADHB, PCSK1N, ENPP5, MMP9, AMY1C, AKR1A1, CAPG, FUT2, CPEB3, MAD2L1, HPGDS, JAK2, HIKESHI, LINGO1, RLBP1, SHCBP1, ORC6, NAALAD2, ZC3H13, SYT1, KLHDC8B, KLHDC1, CCL17, IFITM1, LRRC17, ARFIP2, SLC5A7, APBB1, CEACAM4, ORC1, MORN5, NEGR1, C14orf39, PLA2G5, CLDN1, ZSWIM7, GLDC, AXIN2, SPOCK3, ILK, HELLS, ARMCX1, POPDC1, MROH8, SASH1, RBM24, NAP1L2, PTGES3L, ENTPD7, SYNPO2, ZFYVE21, CALM2, OR14C36, PTEN, COPG1, ABCA6, FZD7, PPP1R12A, ABCD2, AURKA, RBBP6, RLN1, RAD54L, TNFRSF10A, STRADA, MARCHF2, PIRT, CARF, TMEM265, GDF1, MAMDC2, NIPSNAP3B, MARCKSL1, PCLAF, ZNF345, SORBS2, RYR3, COQ10B, CHEK2, NTN4, TMEM47, KLHL23, PGR, SPINK1, ACY3, MAP1LC3C, TRIP13, TMEM87B, HMGB3, CNTNAP3, CCDC7, ASPDH, MMP28, CCDC150, ZNF177, CSMD3, COL21A1, NUDT10, LYL1, MED29, PLPP3, STAC2, POU3F1, NDRG2, FBLL1, CRAT, NDC1, AHNAK2, H2AC16, PBXIP1, NUDT5, SIGLEC14, NT5M, NMT2, GINS2, PTTG1, TAF10, H2BC11, MELK, METTL24, ZNF24, KRTAP1-3, CYB5R2, TONSL, RASAL1, CSRP1, ZFP91, RNF43, RNF150, XBP1, DTL, OSCP1, SNX24, CD1A, SGO1, DYNC1LI2, FGFR1OP2, PGD, DEFB131A, RALGDS, DDR2, NFIA, CERT1, TRMT1L, TRIOBP, RACGAP1, RRAGB, SLC5A5, USP12, PLA2G4C, TTLL4, GTF2H2, ODF2, PDE8B, DIP2C, MTCL1, NEFM, RNF152, GLTPD2, RNASEH2A, ZNF662, H3C13, MCM10, FAXDC2, CDK16, CABCOCO1, MYOT, TGFBR3, EBF1, NMUR1, CFAP65, LRRN4CL, XPA, AGPAT2, ANKEF1, TF, H2BC13, STARD13, MYO9A, TXK, WFDC1, WDR77, PDK1, FLACC1, RHOBTB3, PALLD, PRR15L, STAT5B, PLCXD3, LPAR2, TJP1, TSPAN2, FBXL3, SPIN1, HSPB8, BBS12, DEMA1, ATP8B4, S100B, ZNF382, CEP295NL, LRRC59, E2F7, CIRBP, SDC1, IGFBP5, KCTD12, RAB23, NUCKS1, HIGD1A, SEC61A1, TNFAIP1, CAND2, PGAM2, CDCA2, NSG2, EHBP1L1, WDPCP, LYST, BMPR1A, PITPNM2, CCDC88B, SLC8A1, FIGLA, EIF2AK1, CRYAB, ARRDC4, VTN, TNC, ATAD2, METTL4, ZNF654, MAP9, ATP1A2, TPSG1, CPEB1, TM7SF2, ARHGDIB, DCN, CHL1, CD320, ICA1L, NAPB, LGI4, BEX1, ZNF540, PABPC1L, TP53TG5, SHMT2, RECQL4, LAMA2, ZBTB47, CNOT4, MDGA2, KCNAB1, ZNF710, ZBTB16, DNAJC27, EDEM1, KCNMB2, TROAP, ANKRD42, AARD, CNN1, RANGAP1, NDUFA5, IGIP, DPF1, PBK, CDKL1, RCOR1, KCNE3, CADM2, PDK4, DUOX2, IL1RAPL1, SLC7A11, PABPC5, SELENOW, UBAP1L, MEAK7, P4HB, KIF4A, SFXN2, DSTYK, ATG10, NRXN2, TEKTIP1, RLN2, MYL7, SGSM1, HAND2, PLN, RERG, GINS4, IK, MAP6, ADAMTS8, GTF2B, SH2D4A, ELOC, BBOF1, ADCY5, HRC, ACADL, PTN, POFUT1, SCUBE3, PDLIM5, PJVK, CCDC146, SEMA7A, KCNMB1, TULP3, SPHKAP, PAPPA2, FERMT2, NPHP1, TRIM23, TRMT10B, ACTL10, CTSH, MBNL1, GPC5, WNT5B, NXF3, ANK2, EFCAB13, RAPGEF3, SLC25A39, MTFR2, LRRC49, LIFR, FUNDC2, ITIH5, ARL10, PGM5, USP13, CEACAM3, COX7A1, AMY2A, POC1A, LCNL1, PHLDB2, ATXN1, FAM162B, MAP4K5, TMEM100, FBXO32, GRIA2, HS6ST1, RELN, EGFL6, IL11RA, PTBP2, PRPH, AGPAT5, ZNF487, SLC2A4, SLMAP, SPACA4, SP5, NOVA1, EXO1, FAM161B, DNAJB5, AP1M2, HPGD, IGSF10, MYOM1, H3C14, TBC1D1, SOX10, DISP1, MBD5, CUTC, PSIP1, CHRNA3, PPP2R2C, ZDHHC24, ANKRD31, FLYWCH1, HPSE2, PHF21B, NEB, MROH7, SRR, PPP1R3C, PROM2, CIMAP3, MYOC, KCNK9, PRR11, APPL1, CCBE1, ZBTB20, NT5C1B-RDH14, ZNF536, PHLDB1, PBX3, NEK1, NEK2, ZNF586, ITPR1, GFRA3, CEP72, GPLD1, MATN2, TACC3, ZNF454, GDF9, CES1, ADD3, CHRM2, SVOP, CACNA2D1, ETFRF1, AMMECR1, HMGCLL1, C5, EID2B, CYBA, YDJC, MYOCD, TMEM176A, IL17B, TAGLN2, LANCL1, DERL1, TNRC18, PIMREG, TMEM67, TSPAN7, ABO, HMGXB3, BRI3BP, TMT1A, LIAS, CDKL3, SLC9A9, LIMS2, ATP1B2, FDFT1, CHODL, BMP3, ACTA2, GAP43, ZWINT, TRAK2, DAAM1, SLC35C1, MYL6, KIF20B, CRADD, NEDD4, LAYN, CKAP2, SNCA, C1QTNF7, DOCK3, IZUMO1R, SCGN, PCDHA10, GATAD2B, RTKN, AMIGO2, H2AC17, LMTK3, TMEM255A, FRY, ZFR2, UGGT1, GSN, RNASET2, TSHZ3, CCDC9B, DCP1B, CCNB2, CDCA3, SEMA4D, ADAMTS19, TARS3, OC90, KCTD3, ATL2, FILIP1, NPFFR2, TDRD6, TMEM232, ARLN, LMOD1, ZFP37, EPB41L5, OR2H2, FGF2, SLC16A8, MKI67, NCAPG2, IFIT1, MAP4K3, CACNG8, TENT5B, CYP27C1, INPP1, NCAPG, ANTXRL, MICB, CARHSP1, GGCT, CLDN11, CDC45, DNAJB4, STOM, KIF23, SERPINI1, RUNX1, MAPDA, ZNF106, RSPO2, PEG3, UBE2E1, SMR3B, PDE9A, XKRX, ZNF579, PPIL6, SLC16A12, STX17, PRTFDC1, HPDL, CRB3, HEY1, MBNL2, ZC2HC1A, CMTM8, RYR1, KIF11, EFCC1, SLC2A12, ANO5, MCRIP1, TMEM240, COLEC12, LRP1B, ABCA8, DEPDC1B, PCYT2, BPNT2, SLC7A5, SEZ6L2, KRABD1, CERS1, GPAT3, ARHGDIG, FGF14, CNTN1, HYKK, CCDC91, SVEP1, PRKG1, MYL9, SNX16, SEL1L2, ADGRG2, AIRE, FERMT1, FKBP5, SOX30, RGL3, CKS2, ZFP2, PPFIA1, LMO3, PPP2R2A, GDF15, SDR9C7, CAPS2, RBMS3, CYGB, PLEKHA8, PARD3, TMX4, TMEM71, FOXP1, EPOR, SMARCA1, MAB21L1, TECR, DLGAP5, MYL11, TSPAN13, ASPRV1, SLC47A1, INS, AAMDC, SOX9, CAPZA2, ARHGEF26, CFB, LRCH2, TMEM140, AK5, CASQ2, H2AC14, DCUN1D2, CHEK1, CCDC181, RXRG, CYB5R1, ELOVL4, KIF2C, ETFDH, PAFAH1B3, LRTOMT, MOB2, FAM47E-STBD1, AZI2, H2BC15, FLNA, CIMIP1, C3orf70, DES, ADCY9, PPP1CB, SEL1L3, ACAT1, MREG, AK4, FANCA, CIDEA, NTRK2, HBB, SECISBP2L, ARHGAP11A, TBX1, SLIT3, CCNB1, ATP2B3, CHRDL1, CCNA2, INTU, TOP2A, EPS15L1, PROSER1, KIF4B, PKIG, WDR27, DLL4, CITED2, PF4V1, GRIN2C, WDR47, POLR3GL, TIGD3, SDF2L1, GREM2, PIERCE2, CERS6, ADAM33, CDK1, CTNNA3, CRACD, CKM, CFD, C1orf53, SPC25, INS-IGF2, B4GAT1, SLC2A13, CCL20, TMEM33, SLC12A2, SKA3, GMPPA, SYTL1, TTK, NPHP3, OSBPL3, CCDC22, DHX29, MPP7, FZD2, PLEKHA4, GAB1, H2BC9, ZNF624, PRKAA2, BLM, CEP162, MAP3K7CL, DOK3, CNKSR2, WNT16, TLCD3A, EPM2A, IL15, SEC23B, SLC25A12, TCF3, NEXN, TIMP3, GPRC5A, DENND2B, ANXA6, COX6B1, THEM5, HDHD2, ZNF181, TGFB1I1, NDNF, H2AC15, MTCH1, RUNX1T1, TCEAL7, FAM228B, GTSE1, PDLIM3, MARVELD1, NEBL, ANKH, SLF2, UBD, UGP2, TIMELESS, RAB3B, RORA, CGRRF1, ANK3, CLK4, RRM2, NPY, AKT3, CCDC13, HKDC1, CACNA1I, H4C16, H4C9, ATP13A2, CDKN3, PMP2, GRN, NCBP2, SAXO6, H3C8, NEIL3, GORASP2, FHL5, PPP2R3A, FUT4, PLAA, WDHD1, FGF19, GABARAPL2, OTUD7B, PCDH8, SOX4, PBX4, PPP1R14A, TMEM132A, THBS4, ADGRL3, CCDC158, SOX15, CENPN, LINGO4, HSPB6, C1QTNF9B, RNF185, GOLGA6L9, CTNND2, APOBEC2, TFDP3, H4C13, CENPM, MYDGF, ESPL1, LIMK2, S100A11, MLXIP, NME2, MYBL2, YARS1, RPTOR, CDC37L1, HSDL1, C1QTNF4, SKIC3, RIPPLY2, HNRNPA3, TSPYL2, MCM4, CDO1, AGL, KDELR3, ANTXR2, PASK, FERMT3, RSU1, CC2D2A, CKB, CDK17, RALYL, KBTBD3, VIP, CBY1, PPP2CB, CPNE8, VSIG10L, SELENOV, DIXDC1, ZNF479, FILIP1L, TTC9B, ATL1, CCND1, SMIM18, CACNA1H, CDC20, KLKB1, EFCAB7, FLNC, CHST10, PDXK, TAC1, FRZB, RSAD2, BCHE, UBE2G1, STIL, ING3, CLEC3B, SAMHD1, CD36, PIM2, ZNF597, CCL14, OIP5, MYO1B, KRTAP19-8, PLIN1, CAVIN2, VENTX, MEN1, GRAP2, VAMP2, SHISAL1, NT5DC3, KCP, NUS1, SHE, FRMD3, MTCL3, SDHD, TCF7L1, CCDC81, H4C1, SCN2B, TUSC1, ABCA3, BUB1, CNFN, ENC1, HGH1, IDNK, PLK4, FAT3, SLC6A20, SPAG5, MAGI3, SIRT1, ZNF577, DRC3, TMEM243, DYNC2I1, SLC38A5, PLIN4, E2F5, C1orf21, MMP11, ELF2, PTPRZ1, SLC29A1, AP1S2, ADCY2, KNTC1, FRMPD1, CRLF1, HACD4, FGF13, SPAG8, STK24, AKAP12, LAMP3, ZBTB44, MOSMO, SMIM10L1, RAMP1, PDHB, ATP6V1E1, FOXD3, LKAAEAR1, SF3B3, ABRA, SLC16A1, TCEAL2, NSRP1, HMMR, TUBA1A, GLIPR1L2, FRRS1L, RAP1A, TULP2, MACC1, SPOP, SLC9C2, GFUS, GZMM, SRRM4, RGS2, GPRASP1, ELN, TMEFF2, TRIML2, HMCN2, TMEM178A, ADRA1D, DISP2, NIBAN1, FMN2, ITGA6, ADGRB3, APOBEC1, CFL2, ARHGAP6, JAKMIP2, REEP1, RALA, ZNF585B, DPY19L1, MPDU1, TIGD2, UCN3, GOLGA6L19, NUFIP1, TH, IGFBP6, TLR3, SDC2, YPEL5, FAT4, PRXL2B, NDUFS4, PALMD, CEP43, AMN1, FKBP11, EIF4A2, ZNF215, MGAT4C, MYL4, FAM13B, ASPM, ZFAND6, OLFM4, SGCD, RLF, HOPX, IRAG1, ASB2, TAGLN3, ZC3H12B, OR8G5, AP1S3, NUSAP1, ABHD12, DNAJC25-GNG10, PPM1A, NLRP3, DEPDC1, CDC6, ZNF829, STX8, VIL1, SVIL, REV3L, BUB1B, CRBN, BPGM, PLPP1, TTLL1, PCOLCE2, GPX3, CASK, SLC20A2, KCTD4, MAP7D1, CREB3L1, ZNF613, FAAH2, UQCRB, ANKAR, DPEP1, RPL22L1, SLC6A16, INTS11, TMEM220, PAG1, ST13, CCDC88C, RDH5, KIF15, LRRTM4, SLC16A10, SGO2, SCN9A, TPM1, PDZRN4, CHMP4A, TAPT1, CTNNAL1, DEGS2, CNKSR3, KLC1, MCM2, SST, CMPK1, ASH1L, SALL4, CKAP5, LYNX1, FANCI, RIPOR3, SLC5A2, ANGPTL1, MAPK8IP2, H3C11, RIMKLB, TMEM139, CPEB2, CYP4F3, UCP2, SPRY2, MYCBPAP, KCNIP4, STMN2, SRPRA, CDK5, CA10, GNAO1, PLP1, C2, DDX25, TRPC4, GRIA3, CXCL9, NFE2L3, MGP, MUSTN1, CAMK2D, MARF1, RBFOX3, GPR135, FEZ2, CCDC50, PHACTR4, PENK, AKAP7, CALCOCO2, SLC19A1, TUBB6, LRRD1, DIAPH3, P2RY14, DDIT4, DNAI7, ZC3H12A, GNL1, DDIAS, EIF4ENIF1, KPNA4, RAB6D, CEP55, MSRB3, CBARP, KIF18A, WDR19, ZNF302, ZMYND12, CDC25C, ANKRD18B, SCG3, POTEC, TIPE3, C20orf144, RCC1, UBE2C, SCRG1, BEND7, TTC28, RAD51, LCE2A, ADAMTS5, ZBTB25, PTTG2, KRT81, ART4, ALAD, ARHGAP5, NEDD8-MDP1, SPAG9, RAB34, NRXN1, NFKBIL1, SERP2, CENPE, GNA14, TMED3, EPHA5, CENPA, ZMAT1, ADHFE1, CRYBG3, NKAIN3, DCLK1, EIF4E3, CDC42EP3, COLGALT2, ERCC6L, TEKT5, XKR8, NUF2, AGMAT, CDH19, TAGLN, ANKRD7, ST6GALNAC2, CALD1, LHFPL6, OGN, DEFA6, SYNM, KCTD10, DUOXA2, DAPP1, SNX12
Column: 10142_2018_641_MOESM4_ESM.xlsx-Sheet1-Unnamed_7
Caption: between human CRC tissues and adjacent normal tissues (Table S1, Table S2, and Table **S3**)  (XLSX 880 kb)

Genes (227): RBM4, RERE, UAP1, EIF4G3, ABCC1, ARMC2, COX10, NEK4, CRACR2B, RPTOR, HOOK2, USP39, BCAP31, PAK1, PSEN2, UBA52, TAMM41, SNX14, GAB3, RAPGEF1, THEMIS2, VPS18, SCARB1, UNC45A, GNB1, CAP1, TSLIG3A, ICA1, PDIA5, LRRC49, RNF10, CREB5, UBE2G1, SCART1, SLC9D1, FASN, TTC8, SPI1, MIMS1, RPL18A, TFCP2, OGA, HNRNPA2B1, SMAD6, SULT1A3, DMXL2, C4orf36, CUL4A, LMLN, ATF6, SMARCC1, SMURF2, LPP, TRAM1, TOX2, GPN1, C12orf75, AP2B1, STX17, TAOK1, ARAP2, NDUFB10, FABP6, TMEM245, KAT2A, DNAH8, BRWD3, NIPSNAP3B, CSGALNACT1, MGLL, DDX17, USP7, EFEMP2, CEP95, RPS5, IGF2BP3, KLHDC1, AP3S1, VGLL3, FLI1, PLK1, RAD18, ANKRD27, DNAJA2, USP50, SRGAP2, MTPAP, ZBTB11, DCTN4, THBS1, RNGTT, DYNLL1, CRACD, MINK1, PTK7, RNF38, RIPOR1, C1orf122, BRPF3, LRP5, TMEM71, HIF3A, FAR2, MAST4, SPPL2B, TTC7A, UBE2O, SAV1, ABCC4, PANX2, MYO9A, HDAC6, MATR3, AACS, HACD1, RAN, BAZ1B, AS3MT, GFM2, DOCK6, CLASP1, MIER1, CHSY1, IFT46, PRKCB, XPO6, DRC11, NID1, RASA1, MGA, SCN8A, OXNAD1, NIPA1, ACACA, VDAC3, ZDHHC4, GDI2, LRRC61, CDCA5, TTC27, PACS1, ATP13A1, CSF3R, SLC12A9, DCUN1D4, PGS1, OAT, ERBB2, PHC3, NR3C1, EML4, RPL23A, AHCTF1, CREBL2, POC1A, UBXN6, MAPKBP1, CEP112, LSM14A, THADA, TRAM2, ARHGDIB, STARD10, MFNG, CACNA2D3, RANBP10, GIT2, SLC25A26, MAP4, IFFO1, FBXL13, ARHGEF12, REEP3, SATB2, ANKMY2, ZNF418, GRWD1, USP54, FBXO33, SEMA5A, NEK7, PEDS1, ZMYM4, C1orf116, MFN2, THOP1, SNAPC4, TMEM39A, PIMREG, ITFG2, EXOC3, WDR27, FBXW8, RBM26, SMG5, KNOP1, MTO1, FOXK2, TBC1D9, PARPBP, SKI, SH3D19, DNA2, CRY1, FOCAD, AHI1, ZC3H7A, SLC25A16, UHRF1, DUSP16, PGLS, EIF1, KRT5, ATP1A3, SIRT5, RNF121, UBA7, RAD54L2, GTF2I, PRELID3A, H3-3B, ST3GAL3, DENND2B, ITGB6, PPM1B, JUP, UBR5
Column: 10142_2018_641_MOESM2_ESM.xlsx-Sheet1-Unnamed_14
Caption: circRNA, lncRNA, and mRNA expressions between human CRC tissues and adjacent normal tissues (Table **S1**)  (XLSX 134 kb)

Paper: PMC6394731
